Paper: PMC10615143 (part 1 of 6)
Gene lists read by software from the paper's tables and supplementary files (Rummagene). Names were converted to human gene symbols, whatever the organism studied; row order is not kept.

Column: iovs-64-13-40_s002.xlsx-Bipolar-gene
Caption: (Fig. 3F). CSIDE then provides differential expression results split for each individual cell type (**Supplementary File S1**)  Supplement 2
Genes (1617): AAK1, AAMP, AANAT, AARS1, AASDHPPT, ABHD10, ABHD12, ABHD14A, ABHD8, ABI2, ACADM, ACAP3, ACO2, ACP1, ACTR10, ACTR2, ACYP1, ADAM23, ADAR, ADARB1, ADGRL1, ADRM1, AFF4, AGAP1, AGAP3, AGPAT1, AHSA1, AIG1, AIP, AKAP11, AKAP6, AKAP8L, AKIRIN1, AKR7A2, AKT2, AKT3, AKTIP, ALKBH5, ALKBH7, AMPH, ANAPC11, ANAPC13, ANAPC15, ANAPC16, ANAPC5, ANK2, ANK3, ANKH, ANKRD11, ANKRD12, ANKRD13D, ANKRD17, ANP32A, ANP32B, ANP32E, AP1B1, AP2A1, AP2B1, AP2M1, AP3D1, AP3S1, AP3S2, APBB1, APC, APEX1, API5, APLP1, APLP2, APMAP, APOO, ARCN1, ARF1, ARF3, ARF5, ARFGAP1, ARFGAP2, ARFIP2, ARFRP1, ARGLU1, ARHGAP21, ARHGAP23, ARHGAP5, ARHGEF12, ARHGEF7, ARHGEF9, ARID1A, ARID1B, ARIH2, ARL1, ARL2, ARL2BP, ARL3, ARL8A, ARPC1A, ARPP19, ASB13, ATAD1, ATCAY, ATG12, ATG4B, ATG9A, ATP1A3, ATP1B2, ATP2B1, ATP2B2, ATP5F1A, ATP5F1B, ATP5F1C, ATP5F1D, ATP5F1E, ATP5MC1, ATP5MC2, ATP5MC3, ATP5ME, ATP5MF, ATP5MG, ATP5MJ, ATP5PB, ATP5PD, ATP5PF, ATP5PO, ATP6AP1, ATP6AP2, ATP6V0A1, ATP6V0B, ATP6V0C, ATP6V0D1, ATP6V0E2, ATP6V1A, ATP6V1C1, ATP6V1D, ATP6V1E1, ATP6V1G1, ATP6V1G2, ATRX, ATXN10, ATXN2L, ATXN7L3B, AZI2, AZIN1, B3GAT3, B4GALT6, B4GAT1, BAD, BAG1, BAG6, BANF1, BAP1, BAZ2A, BBLN, BCAS2, BCAT1, BCL2L13, BCL2L2, BCLAF1, BEX1, BEX2, BEX3, BEX4, BEX5, BHLHE41, BIN1, BLCAP, BLOC1S1, BLOC1S2, BLTP1, BLVRA, BMI1, BNIP3, BOD1, BOLA3, BORCS7, BPNT2, BRD3OS, BRWD1, BSCL2, BTBD2, BTF3L4, BUD23, BUD31, C11orf58, C12orf76, C14orf119, C15orf61, C18orf32, C1QBP, C1orf122, C22orf39, C2CD2, C9orf78, CA10, CA11, CABP1, CABP5, CACNA1F, CACNA2D4, CADM1, CADM3, CADPS, CALCOCO1, CALM1, CALM2, CALY, CAMK2B, CAMK2D, CAMK2G, CAMK2N1, CAMKK1, CAMLG, CAMSAP2, CAMTA1, CAND1, CAPRIN1, CAPZA2, CAPZB, CASC3, CBX3, CBX5, CBX6, CBX7, CCDC107, CCDC12, CCDC124, CCDC136, CCDC47, CCDC85B, CCDC88A, CCDC92, CCNG2, CCNI, CCNL2, CCS, CCT2, CCT3, CCT4, CCT5, CCT6A, CCT7, CCT8, CCZ1, CD2BP2, CD320, CDC123, CDC16, CDC37, CDC42, CDC42BPA, CDIP1, CDIPT, CDK16, CDK5R2, CELF1, CELF3, CENPX, CEP15, CERK, CFDP1, CFL2, CGGBP1, CHCHD1, CHCHD5, CHD2, CHD3, CHD4, CHD9, CHLSN, CHMP1A, CHMP2A, CHMP3, CHST2, CHTOP, CHURC1, CIAO1, CIC, CIPC, CIRBP, CISD1, CISD2, CISD3, CIZ1, CKAP5, CKB, CLASP1, CLASP2, CLCN3, CLCN4, CLEC11A, CLIP3, CLPP, CLPTM1, CLSTN1, CLSTN3, CLTA, CLTB, CMAS, CMC2, CMPK1, CNBP, CNIH1, CNNM4, CNOT1, CNPY2, CNTN1, CNTNAP1, COA1, COA3, COA5, COMMD3, COMMD4, COMMD7, COPA, COPB1, COPB2, COPRS, COPS2, COPS4, COPS5, COPS7A, COPS8, COPS9, COPZ1, COQ4, CORO2B, COX14, COX17, COX4I1, COX5A, COX5B, COX6B1, COX6C, COX7A1, COX7A2, COX7A2L, COX7B, COX7C, COX8A, COXFA4, CPE, CPEB4, CPLX3, CPNE1, CPSF6, CREBZF, CRMP1, CRY2, CS, CSE1L, CSKMT, CSNK1A1, CSNK1D, CSNK1E, CSNK2A1, CSNK2B, CTBP1, CTBP2, CTSF, CUEDC2, CUTA, CUX1, CWC15, CXCL14, CYC1, CYCS, CYFIP2, DARS1, DAZAP1, DBP, DCAF11, DCAF7, DCAF8, DCTN3, DCTN6, DDHD2, DDT, DDX1, DDX17, DDX39B, DDX42, DDX6, DEF8, DEXI, DGCR6L, DGKE, DGUOK, DHX30, DHX9, DIRAS2, DLD, DLGAP4, DMAC1, DNAJA2, DNAJB14, DNAJB6, DNAJC10, DNAJC19, DNAJC4, DNAJC5, DNAJC6, DNAJC7, DNAJC8, DNER, DNM1, DOK6, DPM2, DPM3, DPP7, DPY30, DPYSL4, DRAP1, DRG1, DST, DTX3, DUSP26, DUT, DVL1, DYNC1I2, DYNLRB1, DYNLT2B, DYRK1A, EAPP, EBNA1BP2, ECHS1, ECSIT, EDF1, EDIL3, EEF2, EFR3A, EI24, EID1, EIF1AX, EIF1B, EIF2A, EIF2AK1, EIF2B5, EIF2S3, EIF3F, EIF3G, EIF3H, EIF3I, EIF3K, EIF3M, EIF4A2, EIF4E, EIF4EBP2, EIF4G2, EIF4H, EIF5A, EIF6, ELAVL1, ELOB, ELOC, EMC10, EMC2, EMC3, EMC4, EMC6, EMC7, ENOPH1, ENSA, ENY2, EPB41, EPB41L3, EPN1, EPRS1, ERCC1, ERH, ERI3, ERLEC1, ERP29, ERVK3-1, ETFB, ETNK1, EXOC7, EXOSC6, FAAP20, FAIM2, FAM120A, FAM168A, FAM168B, FAM219B, FAM234B, FAM32A, FAM3C, FAM50A, FAM91A1, FBRSL1, FBXL16, FBXL5, FBXO11, FBXO21, FBXO3, FBXO9, FDX1, FEM1B, FEZ2, FGF12, FH, FIBP, FIS1, FKBP3, FKBP4, FKBP8, FLYWCH1, FMC1, FMN1, FNDC3A, FOXN3, FOXO3, FRY, FSTL5, FTO, FUBP1, FUNDC2, FXR1, FXR2, GABARAPL1, GABARAPL2, GABRA1, GABRG2, GADD45GIP1, GAK, GALNT11, GAMT, GBF1, GDAP1, GDI1, GGNBP2, GHITM, GIPC1, GLG1, GLRX3, GLS, GLYR1, GNAO1, GNB5, GNG13, GNG3, GNL1, GNPAT, GNPTG, GOLGA2, GOLGA4, GOLGA7, GOLGA8A, GORASP2, GPAA1, GPBP1, GPM6A, GPRASP1, GPRC5B, GPS1, GPS2, GRHPR, GRINA, GRM6, GSK3A, GSK3B, GSTA4, GTF2A2, GTF2F1, GTF2H5, GTF2I, GTF3A, GTF3C1, GTPBP1, GUCY1B1, H1-0, H2AZ2, H3-3A, H3-3B, HABP4, HACD3, HACL2, HARS1, HAX1, HDAC2, HDAC5, HDAC6, HDGF, HDGFL3, HDHD2, HEBP2, HECTD1, HECTD4, HERC1, HHATL, HIKESHI, HIPK1, HIPK2, HK1, HLF, HMGB1, HMGN2, HMGN3, HMOX2, HNRNPA3, HNRNPC, HNRNPD, HNRNPDL, HNRNPK, HNRNPM, HNRNPR, HNRNPU, HNRNPUL1, HNRNPUL2, HOOK1, HP1BP3, HPCA, HPCAL1, HR, HRAS, HSBP1, HSF1, HSPA13, HSPA4L, HTATSF1, HUWE1, IARS1, IDH3A, IDH3B, IDH3G, IDS, IER3IP1, IFI27L1, IGF1R, IGIP, IGSF21, ILF3, IMP4, IMPDH1, INPP4A, INPP5F, INTS11, IP6K1, IP6K2, IPO13, IPO5, IPO7, IPO9, IQSEC1, IRF2BPL, IRF3, ISCA1, IST1, ITFG1, ITM2B, ITM2C, JAGN1, JKAMP, JTB, KAT8, KCNH2, KCNMA1, KDM3B, KEAP1, KGD4, KHDRBS1, KIAA0232, KIAA0319L, KIAA1191, KIDINS220, KIF1A, KIF1B, KIF21A, KIF5B, KIF5C, KLHDC3, KMT2A, KPNA1, KPNB1, KRT10, KTN1, LAGE3, LAMTOR2, LAMTOR3, LAMTOR4, LAMTOR5, LANCL1, LARP6, LARS1, LASP1, LDHB, LDOC1, LETMD1, LIN7A, LIN7B, LMAN1, LMBRD1, LMO4, LNPEP, LONP1, LPGAT1, LRPAP1, LRPPRC, LRRC47, LRTM1, LSM14A, LSM2, LSM3, LSM4, LSM5, LSM7, LTAP1, LUC7L, LUC7L2, LUC7L3, LYPLA2, M6PR, MAB21L1, MACF1, MACROH2A1, MADD, MAF1, MAGEF1, MAGOH, MAN2C1, MANBAL, MAP1LC3A, MAP2K2, MAP3K12, MAP3K13, MAP4, MAP7, MAPK9, MAPRE2, MAPRE3, MAPT, MARCHF6, MARCHF9, MARCKS, MARK1, MARK3, MAT2B, MAX, MAZ, MBD6, MCF2L, MCRIP1, MDH2, MEAF6, MECP2, MED15, MED29, MEF2A, MEF2D, METTL26, METTL9, MGAT5, MIF, MKKS, MKLN1, MKRN1, MLF2, MLLT1, MLLT11, MLLT6, MLST8, MMAB, MMADHC, MOAP1, MOCS2, MORF4L1, MPC1, MPC2, MPRIP, MPV17, MRFAP1, MRPL10, MRPL12, MRPL13, MRPL18, MRPL2, MRPL20, MRPL21, MRPL22, MRPL23, MRPL24, MRPL27, MRPL28, MRPL33, MRPL34, MRPL36, MRPL4, MRPL40, MRPL43, MRPL51, MRPL52, MRPL54, MRPL55, MRPL57, MRPS11, MRPS15, MRPS18B, MRPS18C, MRPS21, MRPS23, MRPS26, MRPS33, MRPS34, MRPS7, MSI2, MSL1, MSRB2, MT-CO1, MT-ND1, MT-ND4L, MT-ND5, MTCH1, MTCH2, MTCL1, MTDH, MTIF3, MTPN, MTURN, MYCBP2, MYG1, MYL6B, MZT2A, MZT2B, N4BP2L2, NAA10, NAA20, NAA38, NAB1, NACA, NAGK, NAP1L1, NAP1L2, NAP1L3, NAP1L4, NAP1L5, NAPA, NAPB, NAPG, NARS1, NAT14, NAXE, NBDY, NBEA, NBR1, NCBP2, NCKAP1, NCOA1, NCOR1, NCOR2, NDFIP1, NDN, NDRG3, NDUFA1, NDUFA11, NDUFA12, NDUFA13, NDUFA2, NDUFA3, NDUFA5, NDUFA6, NDUFA8, NDUFA9, NDUFAB1, NDUFAF3, NDUFAF8, NDUFB10, NDUFB11, NDUFB2, NDUFB4, NDUFB6, NDUFB7, NDUFB8, NDUFB9, NDUFC1, NDUFC2, NDUFS1, NDUFS2, NDUFS3, NDUFS4, NDUFS5, NDUFS6, NDUFS7, NDUFS8, NDUFV1, NDUFV3, NEBL, NECAP1, NEDD8, NENF, NEURL1, NFASC, NFIC, NFU1, NHP2, NIPSNAP2, NISCH, NKTR, NLGN2, NLK, NME3, NOAZFP, NOL7, NOLC1, NONO, NPEPPS, NPTN, NR1D1, NR1D2, NR1H2, NRBP1, NRCAM, NRDC, NREP, NRSN2, NRXN3, NSD3, NSF, NSG1, NT5C, NTPCR, NUBP2, NUCKS1, NUCLEOLIN, NUDC, NUDCD3, NUDT14, NUDT16, NUDT21, NUMA1, OCIAD1, OGA, OGDHL, OGFR, OGFRL1, OGT, OLA1, OPCML, ORMDL1, OS9, OSBPL2, OSBPL9, OTUB1, OTUD5, OTX2, OXR1, P4HTM, PA2G4, PABPN1, PACSIN1, PAFAH1B1, PAFAH1B2, PAIP1, PAIP2, PAPOLA, PARK7, PARP6, PCBP3, PCBP4, PCDH9, PCM1, PCMTD1, PCMTD2, PCNP, PCP2, PCP4, PCP4L1, PDAP1, PDCD5, PDCD6, PDHA1, PDHB, PDK2, PDZD11, PDZD8, PEA15, PEF1, PER3, PET100, PEX19, PFDN1, PFDN2, PFDN4, PFDN6, PGAM1, PGP, PGRMC1, PHB1, PHB2, PHF20, PHPT1, PHYH, PHYHIPL, PI4KB, PIGH, PIGT, PIN1, PIN4, PINK1, PIP4K2B, PIP4P1, PIP5K1C, PITHD1, PITPNM1, PJA2, PLA2G4C, PLCD3, PLEKHA3, PLEKHA6, PLEKHB2, PLXDC1, PMM1, PMPCB, PMVK, PNISR, PNKD, PNMA1, PNMA8A, PNN, PNRC2, PODXL2, POGK, POGZ, POLD2, POLDIP2, POLR1D, POLR2B, POLR2C, POLR2E, POLR2G, POLR2I, POLR2K, POMGNT1, POMP, PPA2, PPFIA2, PPFIA3, PPIA, PPM1A, PPM1G, PPM1K, PPME1, PPP1CC, PPP1R11, PPP1R2, PPP1R7, PPP2CA, PPP2R1A, PPP2R2D, PPP3CB, PPP4R3B, PPP5C, PPP6R2, PPP6R3, PPT1, PQBP1, PRAF2, PRDX3, PRDX5, PRELID1, PREPL, PRKACA, PRKACB, PRKAR1A, PRKDC, PRKRA, PRMT1, PRMT2, PRNP, PRP4K, PRPF19, PRPF31, PRPF6, PRPF8, PRPS1, PRRC2A, PRRC2B, PSD, PSD3, PSIP1, PSMA1, PSMA3, PSMA4, PSMA5, PSMA7, PSMB1, PSMB2, PSMB3, PSMB4, PSMB5, PSMB6, PSMB7, PSMC1, PSMC3, PSMC4, PSMC5, PSMC6, PSMD12, PSMD13, PSMD3, PSMD4, PSMD6, PSMD7, PSMD8, PSME3IP1, PSMG2, PTEN, PTGES2, PTGES3, PTMS, PTOV1, PTPA, PTPN11, PTPRA, PTPRN2, PUF60, PUM1, PUM2, PURB, PYCR2, QRICH1, RAB11B, RAB14, RAB18, RAB1A, RAB1B, RAB2A, RAB3A, RAB3IP, RAB5B, RAB6A, RABEP1, RABL6, RAD21, RAD23A, RAF1, RALY, RAN, RANBP2, RANGAP1, RANGRF, RAP1GAP, RAP1GDS1, RB1CC1, RBBP4, RBBP7, RBCK1, RBM25, RBM39, RBM4, RBM42, RBM5, RBMX, RBPJ, RBX1, RCOR3, RD3, REPIN1, RERE, RETREG2, RETREG3, REX1BD, RGL2, RGS16, RNASEH2C, RNASEK, RNF10, RNF126, RNF13, RNF145, RNF146, RNF157, RNF167, RNF187, RNF5, RNF7, RNH1, RNPS1, ROGDI, ROMO1, RPA1, RPA3, RPAIN, RPL3, RPN2, RPP25, RPRD1A, RPS19BP1, RRAGA, RSL24D1, RSRC2, RTCB, RTF2, RTL8A, RTRAF, RUFY3, RUNDC3A, RUSC2, RUSF1, RUVBL2, RWDD1, RXRB, SAE1, SAFB, SAFB2, SAMD14, SARAF, SAT2, SCAF11, SCAMP5, SCAP, SCARB2, SCD5, SCG2, SCOC, SCRN1, SCYL1, SDHAF2, SDHB, SDR39U1, SEC16A, SEC31A, SEC61G, SEC62, SELENOF, SELENOT, SELENOW, SEM1, SEPHS2, SERBP1, SERGEF, SERINC1, SERP2, SERPINI1, SESN3, SET, SEZ6, SEZ6L2, SF1, SF3A1, SF3B1, SF3B2, SF3B3, SF3B5, SF3B6, SFXN3, SGTA, SH3GL2, SHARPIN, SHISA4, SHTN1, SIX3, SKA2, SKIC8, SKP1, SLC12A2, SLC12A5, SLC17A7, SLC1A7, SLC23A2, SLC24A4, SLC25A11, SLC25A12, SLC25A22, SLC25A28, SLC25A3, SLC25A36, SLC25A39, SLC25A4, SLC25A5, SLC25A6, SLC30A9, SLC38A1, SLC39A6, SLC39A7, SLC60A1, SLIRP, SLTM, SLU7, SLX9, SMARCA2, SMARCA4, SMARCA5, SMARCB1, SMARCE1, SMDT1, SMIM14, SMIM19, SMIM26, SMIM7, SMPD4, SMS, SNAP91, SNAPIN, SNCB, SNF8, SNPH, SNRK, SNRNP200, SNRNP25, SNRNP70, SNRPA1, SNRPC, SNRPD1, SNRPD2, SNRPD3, SNRPE, SNRPF, SNRPN, SNU13, SNX1, SNX17, SOD1, SON, SPART, SPCS1, SPG7, SPIN1, SPRYD3, SPSB3, SPTAN1, SPTBN4, SRA1, SRM, SRP14, SRP19, SRP68, SRP72, SRRM1, SRSF1, SRSF10, SRSF11, SRSF4, SRSF5, SRSF9, SSB, SSBP1, SSBP2, SSBP3, SSR1, SSRP1, SSU72, ST3GAL5, STAG2, STARD7, STAU1, STIP1, STK11, STK25, STMN1, STMP1, STRAP, STT3B, STUB1, STX16, STX3, STX5, STXBP1, SUB1, SUCLA2, SUCLG1, SUGP2, SUGT1, SUMO1, SUMO2, SUMO3, SUPT16H, SUPT4H1, SUPT5H, SUPT6H, SURF1, SV2A, SV2B, SYBU, SYF2, SYN1, SYNCRIP, SYNE1, SYNGR1, SYP, SYT1, SZRD1, TADA3, TAF7, TAF9, TAOK1, TARDBP, TAX1BP1, TBC1D9, TBCA, TBCB, TBL1XR1, TCEA1, TCEA2, TCEAL2, TCEAL3, TCEAL8, TCF25, TERF2IP, TFG, TFRC, THRA, THRAP3, TIA1, TIMM10, TIMM13, TIMM17A, TIMM23, TIMM8B, TIMMDC1, TJP2, TM2D1, TM2D3, TM9SF3, TMBIM6, TMCC2, TMED4, TMED7, TMED9, TMEM126B, TMEM127, TMEM130, TMEM14C, TMEM160, TMEM167A, TMEM167B, TMEM183A, TMEM208, TMEM222, TMEM230, TMEM259, TMEM33, TMEM59L, TMEM9, TMEM94, TMEM9B, TMX2, TNKS2, TNPO1, TNPO2, TOLLIP, TOM1L2, TOMM20, TOMM40, TOP2B, TOR1AIP2, TPD52, TPRG1L, TRA2B, TRAP1, TRAPPC1, TRAPPC12, TRAPPC4, TRAPPC6A, TRIM2, TRIM44, TRIM8, TRIR, TRMT112, TRNP1, TRPM1, TSG101, TSLIG1, TSNAX, TSPAN13, TSPAN3, TSPAN31, TSPAN5, TSPAN7, TSPAN9, TSPYL1, TSR2, TSR3, TTC1, TTC19, TTC3, TTC9B, TUBA4A, TUBB4B, TUBGCP2, TUFM, TUSC2, TUSC3, TXN2, TXNDC15, TXNL1, TXNL4A, UBA1, UBA2, UBA3, UBAC1, UBAP2L, UBE2D2, UBE2E1, UBE2E3, UBE2G1, UBE2G2, UBE2H, UBE2J2, UBE2K, UBE2L3, UBE2N, UBE2Q1, UBE2V1, UBE2V2, UBE2Z, UBL3, UBL5, UBQLN1, UBQLN2, UBR3, UBR5, UBXN1, UBXN6, UFC1, UFD1, ULK3, UNC13B, UNC50, UPF1, UPF3A, UQCC2, UQCC3, UQCC5, UQCR10, UQCR11, UQCRB, UQCRC1, UQCRC2, UQCRFS1, UROS, USF2, USO1, USP11, USP14, USP2, USP22, USP33, USP47, USP7, USP9X, VAMP2, VAPA, VBP1, VDAC2, VEGFB, VEZF1, VMA21, VMA22, VPS13C, VPS25, VPS26A, VPS26B, VPS28, VPS29, VPS39, VPS4A, VPS51, VSX1, VSX2, WAC, WASF3, WASHC1, WASHC3, WASL, WBP11, WBP2, WDR13, WDR33, WDR45, WDR6, WDR83OS, WDTC1, WFDC1, WIPI2, WNK1, WRNIP1, XPO1, XRCC5, XRCC6, YARS1, YIF1B, YIPF3, YIPF4, YPEL3, YTHDC1, YTHDF2, YWHAB, YWHAE, YWHAG, YWHAQ, YWHAZ, YY1, YY1AP1, ZBTB38, ZBTB4, ZBTB7A, ZC3H15, ZDHHC5, ZER1, ZFAND3, ZFHX3, ZFR, ZFTRAF1, ZFYVE27, ZMAT2, ZMYM2, ZMYND11, ZNF207, ZNF32, ZNF358, ZNF385A, ZNF385B, ZNF428, ZNF483, ZNF580, ZNF664, ZNF706, ZRANB1, ZRANB2, ZSCAN18, ZYG11B

Column: iovs-64-13-40_s002.xlsx-Cone-gene
Caption: (Fig. 3F). CSIDE then provides differential expression results split for each individual cell type (**Supplementary File S1**)  Supplement 2
Genes (1715): AAK1, AAMP, AARS1, AASDHPPT, ABCA4, ABCA7, ABCC5, ABCG4, ABHD10, ABHD14A, ABHD8, ABI2, ABTB1, ACADM, ACO2, ACOT13, ACOX1, ACP1, ACSL6, ACTN1, ACYP1, ADAR, ADCY1, ADD1, ADIPOR1, ADNP, AFF1, AFF4, AGAP1, AGPAT1, AGPAT3, AHCYL1, AHI1, AHSA1, AIG1, AIP, AIPL1, AK2, AK6, AKAP6, AKAP8L, AKAP9, AKIRIN1, AKR1A1, AKT2, AKTIP, ALDH2, ALDOA, ALKBH5, ALKBH7, AMFR, AMPD2, AMPH, ANAPC11, ANAPC13, ANAPC15, ANAPC16, ANAPC5, ANK2, ANKH, ANKRD10, ANKRD11, ANKRD12, ANKRD13D, ANKRD17, ANKRD33B, ANP32A, ANP32E, AP1B1, AP2A2, AP2B1, AP2M1, AP3D1, AP3S1, AP3S2, API5, APLP2, APMAP, APOO, ARCN1, ARF1, ARF3, ARF5, ARFGAP2, ARFIP2, ARFRP1, ARGLU1, ARHGAP5, ARHGEF12, ARHGEF7, ARHGEF9, ARID1A, ARID1B, ARIH1, ARIH2, ARL1, ARL2BP, ARL3, ARL4D, ARL6IP1, ARL6IP5, ARLN, ARPC1A, ARPP19, ARR3, ASB13, ASH1L, ASPH, ATAD1, ATG12, ATG13, ATG4B, ATG9A, ATN1, ATP1A1, ATP1B2, ATP2B1, ATP2C1, ATP5F1A, ATP5F1B, ATP5F1C, ATP5F1D, ATP5F1E, ATP5IF1, ATP5MC1, ATP5MC2, ATP5MC3, ATP5ME, ATP5MF, ATP5MG, ATP5MJ, ATP5PB, ATP5PD, ATP5PF, ATP5PO, ATP6AP1, ATP6AP2, ATP6V0A1, ATP6V0B, ATP6V0C, ATP6V1A, ATP6V1B2, ATP6V1C1, ATP6V1D, ATP6V1G1, ATP6V1H, ATPAF1, ATRAID, ATRX, ATXN10, ATXN2L, ATXN7L3B, AURKAIP1, AZIN1, B3GAT3, B4GAT1, BABAM1, BACE1, BAD, BAG1, BAG6, BANF1, BAZ2A, BBS2, BCAS2, BCL2L1, BCL2L2, BCLAF1, BEX2, BHLHE41, BICDL1, BIN1, BLCAP, BLOC1S1, BLOC1S2, BLTP1, BMI1, BNIP2, BNIP3, BNIP3L, BOD1, BOLA3, BORCS7, BPNT2, BRD3OS, BRWD1, BTBD3, BTF3L4, BUD23, BUD31, BZW2, C11orf58, C14orf119, C15orf61, C18orf32, C19orf53, C1QBP, C1orf122, C22orf39, C2CD2, C9orf78, CAB39, CACNA1F, CACNA2D4, CACYBP, CADM2, CALCOCO1, CALCOCO2, CAMK1D, CAMK2D, CAMK2G, CAMLG, CAMSAP1, CAMTA1, CAND1, CANX, CAPN2, CAPRIN1, CAPZB, CBX3, CBX7, CC2D2A, CCDC12, CCDC124, CCDC85B, CCNG2, CCNI, CCPG1, CCS, CCT2, CCT3, CCT4, CCT5, CCT6A, CCT7, CCT8, CCZ1, CD320, CD46, CD47, CDC123, CDC16, CDC34, CDC50A, CDHR1, CDIPT, CDK5R2, CDKN2D, CELF3, CENPX, CEP15, CEP170B, CERK, CETN2, CFDP1, CGGBP1, CHCHD1, CHCHD10, CHCHD2, CHCHD5, CHD2, CHD9, CHID1, CHLSN, CHMP2A, CHMP3, CHMP4B, CHMP5, CHRNA3, CHTOP, CHURC1, CIAO1, CIPC, CISD1, CISD2, CIZ1, CKAP5, CKB, CLASP1, CLASP2, CLCN3, CLCN4, CLIP4, CLNS1A, CLPP, CLPTM1, CLSTN1, CLTA, CMC2, CMPK1, CNBP, CNIH1, CNIH4, CNNM4, CNOT1, CNOT7, CNPY2, CNRIP1, COA1, COA3, COA5, COBLL1, COMMD3, COMMD4, COMMD7, COPA, COPB1, COPB2, COPE, COPRS, COPS2, COPS4, COPS5, COPS6, COPS7A, COPS8, COPS9, COPZ1, COQ10B, COQ4, COTL1, COX11, COX14, COX17, COX20, COX4I1, COX5A, COX5B, COX6A1, COX6B1, COX6C, COX7A2, COX7A2L, COX7B, COX7C, COX8A, COXFA4, CPE, CPEB4, CPLX4, CPSF6, CREBL2, CREBZF, CREG1, CRX, CS, CSDE1, CSE1L, CSKMT, CSNK1A1, CSNK1G2, CSNK2A1, CSNK2B, CTBP1, CTBP2, CTSA, CUEDC2, CUL1, CUL3, CUTA, CWC15, CYB5R1, CYC1, CYCS, CYTH1, DAP3, DARS1, DAZAP1, DCAF11, DCAF7, DCAF8, DCTN3, DCTN5, DCTN6, DDB1, DDHD2, DDRGK1, DDT, DDX1, DDX17, DDX39B, DDX42, DDX6, DEF8, DEK, DENND2B, DENND5A, DGCR6L, DGKE, DGUOK, DHPS, DHRS11, DHRS7, DHX15, DHX30, DHX9, DLD, DLG4, DMAC1, DMD, DNAJA2, DNAJB14, DNAJB2, DNAJB6, DNAJC19, DNAJC4, DNAJC5, DNAJC7, DNAJC8, DNM1, DPM3, DPY30, DPYSL3, DPYSL4, DPYSL5, DRAP1, DRD4, DRG1, DST, DTD1, DTNBP1, DTX3, DUSP26, DUT, DYNC1I2, DYNLL1, DYNLRB1, DYNLT2B, DYRK1A, EAPP, EBNA1BP2, ECHDC2, ECHS1, ECI1, ECSIT, EDF1, EGFLAM, EGLN1, EI24, EID1, EIF1AX, EIF2A, EIF2B5, EIF2S2, EIF2S3, EIF3E, EIF3F, EIF3G, EIF3H, EIF3K, EIF3M, EIF4E, EIF4G2, EIF4G3, EIF4H, EIF6, ELAVL1, ELOB, ELOC, ELOVL4, EMC10, EMC2, EMC3, EMC4, EMC6, EMC7, EML1, EML2, ENO2, ENOPH1, ENSA, ENY2, EPB41, EPB41L2, EPM2AIP1, EPN1, EPRS1, EPS15, ERCC1, ERG28, ERGIC3, ERH, ERI3, ERLEC1, ERP29, ERVK3-1, ESD, ESRRA, ESRRG, ETFA, ETFB, ETNK1, EVL, EXOC7, FAAP20, FAIM, FAM107A, FAM120A, FAM162A, FAM168A, FAM168B, FAM177A1, FAM219B, FAM32A, FAM50A, FAM91A1, FARSA, FASTK, FAU, FBH1, FBRSL1, FBXL15, FBXL3, FBXO11, FBXO21, FBXO3, FBXO9, FBXW11, FH, FIBP, FKBP3, FKBP4, FKBP8, FLYWCH2, FMC1, FMN1, FNTA, FOXO3, FSTL5, FTO, FUBP1, FUNDC2, FXR1, FYTTD1, G3BP2, G6PD, GABARAPL1, GABARAPL2, GADD45GIP1, GAK, GAMT, GAPDH, GBA2, GBF1, GDAP1, GDPD5, GGA2, GGNBP2, GHITM, GIPC1, GLG1, GLO1, GLRX3, GLRX5, GLS, GLYR1, GNB3, GNB5, GNGT2, GNPAT, GNPTG, GOLGA2, GOLGA4, GOLGA7, GOLGA8A, GOLGB1, GORASP2, GOT2, GPAA1, GPBP1, GPR108, GPRASP1, GPS1, GPS2, GRAMD1B, GRB10, GRINA, GRSF1, GTF2A2, GTF2F1, GTF2H5, GTF2I, GTF3A, GTF3C1, GTF3C6, GTPBP1, GUCA1B, GUCA1C, GUK1, GYG1, H2AC25, H2AZ2, H3-3A, HAGH, HAX1, HCN1, HDAC2, HDAC5, HDAC6, HDDC2, HDGF, HDGFL3, HEBP2, HECTD1, HECTD4, HEG1, HIGD1A, HIGD2A, HIKESHI, HINT2, HIPK1, HIPK2, HK1, HK2, HM13, HMGB1, HMGN1, HMGN2, HMGN3, HMOX2, HNRNPA2B1, HNRNPA3, HNRNPC, HNRNPD, HNRNPDL, HNRNPK, HNRNPR, HNRNPU, HNRNPUL1, HNRNPUL2, HOOK1, HP1BP3, HR, HRAS, HS6ST1, HSBP1, HSBP1L1, HSD17B12, HSF1, HSP90AA1, HSPA13, HSPA4, HSPA4L, HTATSF1, IARS1, ICMT, IDH3A, IDH3B, IDH3G, IER3IP1, IFI27L1, IFI27L2, IFT22, IFT57, IK, ILF3, IMMP1L, IMP3, IMP4, IMPDH1, IMPG1, IMPG2, INPP5F, INTS10, INTS11, IP6K1, IPO5, IPO7, IPO9, IQSEC1, IRF2BPL, IRF3, ISCA1, IST1, ITM2C, JAGN1, JKAMP, JTB, KARS1, KCNB1, KCNV2, KCTD10, KDM3B, KGD4, KHDRBS1, KIAA0319L, KIAA1191, KIF1B, KIF3A, KIF5B, KIFC3, KLHDC2, KLHDC3, KMT2A, KMT2E, KPNA1, KPNA4, KPNB1, KRT10, KTN1, KXD1, LAMTOR2, LAMTOR3, LAMTOR5, LANCL1, LAPTM4B, LARS1, LBH, LCMT1, LDHA, LETMD1, LGALSL, LGMN, LIN7B, LIN7C, LMAN1, LMAN2, LMBRD1, LMO4, LMOD1, LNPEP, LONP1, LPCAT1, LRPAP1, LRRC47, LRRC75A, LSM1, LSM14A, LSM2, LSM3, LSM4, LSM5, LSM7, LTAP1, LUC7L, LUC7L2, LUC7L3, LYPLA1, LYPLA2, LZTS3, M6PR, MAB21L1, MACF1, MACROH2A1, MADD, MAF1, MAGEF1, MAK, MAN1C1, MAN2C1, MANBAL, MAOA, MAP1LC3A, MAP1LC3B, MAP2, MAP2K2, MAP3K12, MAP3K13, MAP4, MAP6, MAPK1, MAPK3, MAPRE3, MARCHF6, MARCHF9, MARK3, MAT2B, MAX, MAZ, MBNL2, MBTPS1, MCF2L, MCRIP1, MCRIP2, MCTS1, MCUR1, MDH2, MEA1, MEAF6, MECP2, MED29, MED4, MEF2D, MEGF9, METTL9, MGST3, MIF, MKKS, MLF2, MLLT1, MLST8, MMADHC, MOAP1, MOCS2, MORF4L1, MORN2, MPC1, MPC2, MPP4, MRFAP1, MRPL10, MRPL12, MRPL13, MRPL14, MRPL15, MRPL17, MRPL18, MRPL2, MRPL21, MRPL22, MRPL23, MRPL24, MRPL27, MRPL28, MRPL33, MRPL34, MRPL36, MRPL4, MRPL40, MRPL41, MRPL43, MRPL51, MRPL52, MRPL54, MRPL55, MRPL57, MRPS11, MRPS15, MRPS18B, MRPS18C, MRPS21, MRPS23, MRPS25, MRPS26, MRPS33, MRPS34, MRPS7, MSI1, MSI2, MSL1, MT-ATP8, MT-CYB, MT-ND2, MT-ND4L, MT-ND5, MTCH2, MTCL1, MTDH, MTFR1L, MTIF3, MTPN, MTX2, MXRA7, MYG1, MYH10, MYL4, MYL6, MYLK, MYO9B, N4BP2L2, NAA20, NAA38, NAB1, NACA, NAGK, NAP1L4, NAPA, NAPB, NARS1, NAXE, NBDY, NBEA, NBR1, NCBP2, NCOA1, NCOA4, NCOR1, NCSTN, NDFIP1, NDN, NDRG3, NDUFA1, NDUFA10, NDUFA11, NDUFA12, NDUFA13, NDUFA2, NDUFA3, NDUFA5, NDUFA6, NDUFA7, NDUFA8, NDUFA9, NDUFAB1, NDUFAF3, NDUFAF4, NDUFAF8, NDUFB1, NDUFB10, NDUFB11, NDUFB2, NDUFB3, NDUFB4, NDUFB5, NDUFB6, NDUFB7, NDUFB8, NDUFB9, NDUFC1, NDUFC2, NDUFS1, NDUFS2, NDUFS3, NDUFS4, NDUFS5, NDUFS6, NDUFS7, NDUFS8, NDUFV1, NDUFV2, NDUFV3, NECAP1, NEDD4L, NEDD8, NEGR1, NELL2, NEURL1, NEUROD1, NFU1, NHP2, NKTR, NLGN2, NLK, NME1, NME3, NOL3, NOL7, NONO, NOP53, NOSIP, NPEPPS, NPTN, NPTX1, NR1D2, NR2F6, NRBP1, NRCAM, NRDC, NREP, NSA2, NSF, NT5C, NT5C2, NTNG2, NTPCR, NUBP2, NUCLEOLIN, NUDC, NUDT14, NUDT16L1, NUDT21, NUFIP2, NUMA1, OAZ2, OCIAD1, OCIAD2, OGA, OGFR, OGT, OLA1, OPA1, OPN1LW, ORMDL1, OS9, OSBPL1A, OST4, OTUD5, OTX2, OXR1, P3H3, P4HTM, PABPC4, PABPN1, PACSIN1, PACSIN2, PAFAH1B2, PAIP1, PAIP2, PAM16, PAPOLA, PAQR4, PARK7, PARP1, PARP6, PAXX, PCBP2, PCBP4, PCM1, PCMTD2, PCNA, PCNP, PCP4, PCYOX1, PDAP1, PDC, PDCD5, PDCD6IP, PDE4DIP, PDE6D, PDE6H, PDHA1, PDHB, PDLIM5, PDZD11, PDZD8, PEA15, PET100, PEX19, PEX5L, PFDN1, PFDN2, PFDN4, PFDN5, PFDN6, PFKFB3, PFKM, PFKP, PGAM1, PGP, PGRMC1, PHB1, PHB2, PHC1, PHF10, PHF20, PHPT1, PI4KB, PIGH, PIGS, PIN1, PIN4, PINK1, PIP4P2, PIP5K1C, PITPNM1, PLA2G5, PLCD3, PLCH2, PLEKHB1, PLEKHB2, PLEKHJ1, PMM1, PMPCB, PNISR, PNMA1, PNMA8A, PNN, PNRC1, PNRC2, POGK, POGZ, POLD2, POLE4, POLR1D, POLR2B, POLR2C, POLR2E, POLR2G, POLR2I, POLR2J, POLR2K, POLR2L, POMGNT1, POMP, POP7, PPA1, PPA2, PPFIA2, PPFIA3, PPIA, PPIE, PPM1A, PPM1G, PPME1, PPP1CC, PPP1R11, PPP1R2, PPP1R7, PPP2CA, PPP2R2B, PPP3CB, PPP4C, PPP4R3B, PPP5C, PPP6R2, PPP6R3, PQBP1, PRCD, PRDX1, PRDX2, PRDX3, PRELID1, PRKACB, PRKDC, PRKRA, PRMT1, PRMT2, PROM1, PRP4K, PRPF31, PRPF6, PRPF8, PRPH2, PRRC2A, PRRC2B, PSD, PSD3, PSENEN, PSIP1, PSMA1, PSMA3, PSMA4, PSMA5, PSMA7, PSMB1, PSMB2, PSMB3, PSMB4, PSMB5, PSMB6, PSMB7, PSMC1, PSMC2, PSMC3, PSMC5, PSMC6, PSMD12, PSMD13, PSMD14, PSMD6, PSMD8, PSME3IP1, PSMF1, PTGES2, PTGES3, PTMS, PTOV1, PTP4A3, PTPMT1, PTPN13, PTPRA, PTRHD1, PUM1, PURB, PXN, PYCR2, PYGB, QRICH1, RAB11B, RAB14, RAB18, RAB1A, RAB1B, RAB2A, RAB3A, RAB3GAP1, RAB3IP, RAB4A, RAB5B, RAB6A, RABEP1, RABGEF1, RABGGTB, RABL3, RACK1, RAD21, RAD23A, RAD23B, RAF1, RALY, RAN, RANBP1, RANBP2, RANGAP1, RANGRF, RAP1GDS1, RAX, RAX2, RB1CC1, RBBP4, RBBP7, RBCK1, RBM23, RBM25, RBM39, RBM4, RBM42, RBM5, RBMX, RBP3, RBPJ, RBX1, RCOR3, RCVRN, RD3, RDH12, REPIN1, RER1, RERE, RETREG3, REX1BD, RGS11, RHOT1, RHOT2, RIC8A, RIMS2, RNF10, RNF11, RNF126, RNF13, RNF145, RNF146, RNF167, RNF181, RNF187, RNF220, RNF5, RNF7, RNPS1, ROGDI, ROMO1, RORA, RP1, RPA1, RPA3, RPAIN, RPL11, RPL13A, RPL14, RPL15, RPL22, RPL23, RPL24, RPL26, RPL27A, RPL29, RPL3, RPL31, RPL32, RPL35, RPL35A, RPL36, RPL36AL, RPL6, RPL7, RPL7A, RPL8, RPLP0, RPN2, RPRD1A, RPS11, RPS13, RPS14, RPS16, RPS19BP1, RPS20, RPS23, RPS25, RPS28, RPS3, RPS5, RPS7, RPS8, RPS9, RPSA, RRAGD, RS1, RSL24D1, RSRC2, RSRP1, RTBDN, RTCB, RTF2, RTL8A, RTRAF, RUFY3, RUSF1, RUVBL2, RWDD1, RXRG, SAFB, SAFB2, SARAF, SAT2, SC5D, SCAF11, SCAMP1, SCAMP5, SCAND1, SCAP, SCARB2, SCG3, SCOC, SCP2, SCRN1, SDHA, SDHB, SDHC, SDR39U1, SEC16A, SEC23A, SEC61A1, SEC61G, SEC62, SEC63, SELENOF, SELENOK, SELENOS, SELENOT, SELENOW, SEM1, SEMA7A, SENP6, SEPHS2, SERBP1, SERINC1, SET, SETD3, SEZ6L2, SF1, SF3A1, SF3B1, SF3B2, SF3B3, SF3B5, SF3B6, SFXN3, SGIP1, SGK1, SGTA, SH2B1, SH3GLB1, SHARPIN, SHTN1, SIRPA, SKA2, SKIC8, SLC12A2, SLC12A5, SLC16A1, SLC17A7, SLC1A4, SLC23A2, SLC24A2, SLC24A4, SLC25A11, SLC25A12, SLC25A23, SLC25A25, SLC25A29, SLC25A3, SLC25A36, SLC25A4, SLC25A46, SLC25A5, SLC25A6, SLC30A9, SLC38A3, SLC39A6, SLC4A7, SLC6A6, SLC6A8, SLIRP, SLTM, SLU7, SMAD2, SMARCA2, SMARCA5, SMARCB1, SMARCE1, SMDT1, SMIM13, SMIM14, SMIM26, SMIM7, SMS, SMTN, SNAP91, SNAPIN, SNCB, SNF8, SNRNP200, SNRNP25, SNRPA1, SNRPC, SNRPD1, SNRPD2, SNRPD3, SNRPF, SNU13, SNX1, SNX5, SON, SORL1, SORT1, SPAG7, SPART, SPCS1, SPCS2, SPG7, SPINK4, SPSB3, SPTAN1, SPTBN2, SPTBN5, SRA1, SRP14, SRP19, SRP68, SRRM1, SRRM2, SRRM3, SRSF1, SRSF10, SRSF11, SRSF5, SSB, SSBP1, SSNA1, SSR1, SSX2IP, ST13, ST3GAL5, STAG2, STARD10, STARD7, STAT2, STAU1, STIP1, STK25, STK35, STMN1, STMP1, STOML2, STRAP, STT3B, STUB1, STX12, STX16, STX3, STX8, STXBP1, SUCLA2, SUCLG1, SUGP2, SUGT1, SUMO1, SUMO2, SUMO3, SUPT16H, SUPT5H, SUPT6H, SURF1, SV2B, SYCE1L, SYNJ1, SYP, SYT1, TADA3, TAF7, TAF9, TAOK1, TARDBP, TAX1BP1, TBCA, TBCB, TBL1XR1, TCEA1, TECR, TERF2IP, TEX264, TFG, TFRC, THBS4, THOC7, THRAP3, TIA1, TIAL1, TIMM13, TIMM17A, TIMM17B, TIMM23, TIMM8B, TIMMDC1, TM2D1, TM2D3, TM9SF3, TMA7, TMBIM4, TMBIM6, TMCO1, TMED10, TMED4, TMED9, TMEM126B, TMEM127, TMEM147, TMEM14B, TMEM14C, TMEM160, TMEM167A, TMEM167B, TMEM183A, TMEM208, TMEM219, TMEM230, TMEM245, TMEM33, TMEM50B, TMEM63B, TMEM9, TMEM9B, TMX2, TMX4, TNKS2, TNPO1, TOB2, TOM1L2, TOMM20, TOMM22, TOMM40, TOMM5, TOMM7, TOMM70, TOP1, TP53INP2, TPD52, TPI1, TRAK1, TRAP1, TRAPPC12, TRAPPC3, TRAPPC4, TRAPPC6A, TRIM36, TRIM37, TRIM44, TRIR, TRMT112, TRPC4AP, TSC2, TSG101, TSLIG1, TSNAX, TSPAN14, TSPAN3, TSPAN31, TSPAN5, TSPAN7, TSR2, TSR3, TTC1, TTC19, TTC3, TUB, TUBA4A, TUBB, TUBB4B, TUBG1, TUBGCP2, TUFM, TULP1, TUSC2, TUSC3, TXNDC15, TXNL1, TXNL4A, TXNRD1, TZMP1, UBA3, UBAC1, UBAP1L, UBE2A, UBE2D2, UBE2E2, UBE2G1, UBE2G2, UBE2H, UBE2J2, UBE2K, UBE2L3, UBE2M, UBE2N, UBE2V1, UBE2V2, UBE2Z, UBL3, UBL5, UBQLN1, UBQLN2, UBR3, UBR5, UBTF, UBXN1, UBXN4, UBXN6, UCKL1, UFC1, UFD1, UGCG, UGP2, ULK1, UNC119, UNC13B, UNC50, UPF1, UPF3A, UQCC2, UQCC3, UQCR10, UQCR11, UQCRB, UQCRC1, UQCRC2, UQCRFS1, UQCRH, UQCRQ, UROS, USO1, USP10, USP2, USP33, USP34, USP7, USP9X, UXT, VAMP2, VBP1, VCL, VCP, VDAC2, VEGFB, VEZF1, VGLL4, VMA21, VOPP1, VPS13C, VPS26B, VPS28, VPS29, VPS35, VPS39, VPS4A, VPS51, VTI1B, VTN, WAC, WASF3, WASHC1, WASHC3, WASL, WBP11, WDR1, WDR13, WDR33, WDR45, WDR47, WDR6, WDTC1, WIPI2, WLS, WNK1, WNK2, WRNIP1, WSB2, XPO1, XRCC5, XRCC6, YARS1, YBX1, YIF1B, YIPF3, YIPF4, YPEL3, YPEL5, YTHDC1, YTHDF2, YWHAE, YWHAZ, YY1, YY1AP1, ZBED11, ZBTB38, ZBTB4, ZC3H15, ZDHHC2, ZDHHC5, ZFAND3, ZFAND6, ZFR, ZFYVE27, ZMAT2, ZMYM2, ZMYND11, ZNF207, ZNF32, ZNF358, ZNF385A, ZNF428, ZNF580, ZNF664, ZNHIT1, ZRANB1, ZRANB2, ZSCAN18
